Paper: PMC7969726
Source: Rummagene, which extracts columns of genes from supplementary tables. Genes are given as human symbols even where the study used another organism, and not in the table's order.

Column: Data_Sheet_3.XLSX-Sheet1-node2
Caption: we found HNRNPL and HNRNPK that also interact with CPSF1 in the string database (**Supplementary Data 3**)  Click here for additional data file
Genes (95): CPSF2 CPSF3 CPSF4 CPSF6 CPSF7 CSTF1 CSTF2 CSTF2T CSTF3 CTNNBL1 DDX23 DDX39A DDX39B DHX16 DHX9 EFTUD2 EIF4A3 ELAVL1 FIP1L1 GTF3C3 HNRNPA0 HNRNPA1 HNRNPA2B1 HNRNPA3 HNRNPC HNRNPF HNRNPH1 HNRNPH2 HNRNPK HNRNPL HNRNPM HNRNPR HNRNPU HNRNPUL1 MAGOH MAGOHB NCBP1 NUDT21 NUP107 NUP133 NUP155 NUP160 NUP188 NUP205 NUP43 NXF1 PABPN1 PAPOLA PCBP1 PCBP2 PCF11 POLDIP3 POLR2A POLR2I PPP1CB PRPF19 PRPF4 PRPF8 PTBP1 PUF60 RBBP6 RBMX RNPS1 SARNP SF3B1 SF3B3 SF3B5 SLU7 SNRNP200 SNRNP70 SNRPA SNRPD1 SNRPD2 SNRPD3 SNRPE SNRPF SNRPG SRRM1 SRRT SRSF1 SRSF3 SRSF4 SRSF5 SRSF6 SRSF7 SRSF9 SSU72 SYMPK THOC2 THOC5 TRA2B U2AF2 WDR33 WDR82 XAB2
